Paper: PMC7186562
Gene lists read by software from the paper's tables and supplementary files (Rummagene). Names were converted to human gene symbols, whatever the organism studied; row order is not kept.

Column: mmc2.xls-Supplementary_Table_1_DEGs_ide-Gene_Symbol
Caption: we identified 37 proteins upregulated and 21 proteins downregulated in GC plasma (Figure 2C; **Table S1**)  Table S1. DEGs Identified by SWATH-MS
Genes (45): A1BG, ACTN3, AGT, APOC4, APOD, APOM, C2, CFHR2, CFI, CHI3L1, CKM, CPB2, CPN2, CSF1, DPP4, GALNT5, GIGYF2, GLIPR2, HPX, ICAM3, IGK, NME7, NOTCH3, NRCAM, NTMT2, PAM, PCYOX1, PF4, PIK3C2B, PIP4K2C, PRCP, PRG2, PSMA1, RELN, SERPINA4, SERPINA6, SPTB, SUPT6H, TBC1D2, UNC5D, VSIG4, ZFPM2, ZNF320, ZNF594, ZNF609
